Paper: PMC8412930
Source: Rummagene, which extracts columns of genes from supplementary tables. Genes are given as human symbols even where the study used another organism, and not in the table's order.

Column: elife-64875-supp4.xlsx-Cluster_markers_macaque-gene
Caption: K-specific markers CAMK2A and PRKCG (Murray et al., 2008). The Kp-type selectively expresses PENK (**Supplementary file 4**)  Cluster markers for dorsal lateral geniculate nucleus (dLGN) cell types in macaque, human, and mouse.The table shows the top 20 differentially expressed genes between a given cluster and all other cell types
Genes (136): ABCA9, ADAMTS6, ADCY2, ANKRD62, ATP11A, ATP2B1, BMPR1B, CA10, CAMK2A, CCBE1, CDH12, CDH18, CDH4, CDH6, CLSTN2, CNBD1, CNTN2, CNTN5, CNTNAP5, COL27A1, CTNNA1, CXCL14, DAB1, DPF3, DSCAML1, EBF1, EDIL3, EGFR, EPHA6, ERBB4, ESRRG, EXT1, FBXL7, FGF13, FRAS1, FSTL4, GABRG3, GAD1, GALNTL6, GLRA3, GPC5, GPC6, GRIA1, GRID2, GRIK1, GRIK3, GRIN3A, GRM7, HPSE2, HS6ST3, HTR1F, IL1RAPL2, KALRN, KCNB2, KCND3, KCNH1, KCNIP1, KCNMA1, KCNQ5, KCTD8, KIAA1217, KIRREL3, LHFPL3, LRRC4C, LRRTM4, LUZP2, LYPD6, MACROD2, MAML2, MCTP1, MEGF11, MEIS2, MGAT4C, MYO5B, NECAB1, NEFM, NELL1, NKAIN2, NKAIN3, NLGN4Y, NRG1, NRXN3, NXPH1, NYAP2, PACRG, PCBP3, PCDH11X, PDE4B, PDGFD, PDZRN4, PHACTR1, PLCB1, PLCE1, PLCH1, PLPP4, PRKCE, PRKG1, PTK2B, PTPRK, PTPRT, RALYL, RELN, RGS6, ROBO2, RPH3A, SCHIP1, SDK1, SGCD, SGCZ, SHISA6, SLC35F3, SLC35F4, SLIT3, SNTG1, SORCS2, SPARCL1, SPHKAP, ST6GALNAC3, SYNPR, TAFA1, TAFA4, TCF4, TCIRG1, TGFBR2, THSD4, TMEM132D, TRPM3, TSHZ2, TTN, UNC5D, XKR4, ZEB2, ZFPM2, ZNF536, ZNF804A, ZNF804B

Column: elife-64875-supp4.xlsx-Cluster_markers_human-gene
Genes (160): ADGRD1, ANO3, AOX1, ARHGEF16, ASCL2, BCL11B, BIN2, BRINP3, BTK, BTNL9, C1QB, C1QL1, C3, CARTPT, CASP1, CASQ2, CASR, CBLN4, CCDC141, CCDC80, CCK, CD22, CD86, CEACAM4, CERCAM, CHRNA6, CLEC9A, CNDP1, COL20A1, CSF3R, CTXN3, CXCL14, CXCR4, CYP4F12, DACT1, DCDC2C, DLX5, DMBX1, DNAI3, DRD1, DTHD1, EGFLAM, ESRP1, ETNPPL, FAM151A, FBN3, FCGR2A, FERMT1, FGFR3, FIGNL2, FMO3, FOLH1, GRB14, GRIK3, GRPR, GSTT2B, HAPLN1, HGF, HLA-DRA, IL1RAPL2, IQCJ, ITGA2, ITGB4, KCNJ4, KCNK2, KEL, LAMA1, LAMP5, LGR6, LHX9, LIMS2, LLGL2, LPAR5, LPO, LRRC71, LST1, LY86, MASP1, MLC1, MOBP, MOG, MROH9, MYO1B, MYO3B, NALF2, NCOR2, NGF, NOG, NPPC, NPSR1, NR2F2, NRP1, NTRK1, NXPH2, OLFML3, ONECUT2, OR2A1, OR2F1, OR9A2, OTX2, OVCH2, PCDH15, PCDHGA7, PCP4L1, PDGFRA, PDZRN4, PI16, PKP2, PLA2G5, PLEKHG4B, PLSCR4, PNOC, PRKCG, PRL, PROM1, PRSS12, PSTPIP1, PTGS1, PTH2R, PTPRZ1, RELN, RGS1, RORB, RPE65, RTL1, SAG, SEMA5B, SH3TC2, SHISA8, SLC10A4, SLC16A9, SLC22A6, SLC39A12, SLCO1A2, SLCO1B1, SOX1, SOX14, SOX6, SPHKAP, SRGN, ST18, ST8SIA2, STK32B, SULF2, SYNPR, TAFA3, TAFA4, TCF21, TMEM200C, TMEM215, TMEM235, TMEM98, TNC, TNFRSF11A, TSPAN2, UNCX, VCAN, WNT16, ZFPM2, ZNF728

Column: elife-64875-supp2.xlsx-macaque_donor_deg-gene
Caption: were associated with neuronal signaling and connectivity and not with metabolic or activity-dependent processes (**Supplementary files 2**)  Donor-specific gene signatures in M vs. P neurons.Result of differential gene expression analysis of M vs. P neurons in macaque and human dorsal lateral geniculate nucleus (dLGN) per donor
Genes (1853): AAAS, AAMDC, AARS2, AASS, ABCA8, ABCB1, ABCB4, ABCB6, ABCC4, ABCD2, ABCG4, ABHD12B, ABHD4, ABI3BP, ACAD10, ACADL, ACADS, ACADSB, ACAP3, ACCSL, ACE, ACHE, ACKR1, ACOT13, ACOX2, ACOXL, ACSL1, ACTA2, ACTB, ACTL6A, ACTN1, ACTN2, ACTR6, ACYP1, ADAM11, ADAM12, ADAM28, ADAM7, ADAMDEC1, ADAMTS12, ADAMTS19, ADAMTS2, ADAMTSL3, ADAMTSL4, ADCY2, ADCY8, ADGRB1, ADGRD1, ADGRF3, ADGRG2, ADGRG6, ADH5, ADM, ADRA1D, ADRM1, AFMID, AGA, AGBL3, AGRN, AHR, AHSA1, AIRE, AJAP1, AJM1, AK3, AK4, AK5, AKAIN1, AKAP17A, AKIP1, AKR1B1, ALDH18A1, ALDH2, ALDH8A1, ALKAL2, ALPK3, AMER2, AMIGO2, AMMECR1, AMOT, AMY2B, AMZ1, ANGPT1, ANKAR, ANKDD1B, ANKMY1, ANKMY2, ANKRD16, ANKRD23, ANKRD24, ANKRD29, ANKRD30A, ANKRD30BL, ANKRD34B, ANKRD40, ANKRD44, ANKRD50, ANKRD55, ANKRD9, ANTXR1, ANXA3, ANXA4, ANXA5, AOAH, AOX1, AP2A1, AP5Z1, APBA2, APOL5, AR, ARAP3, ARF3, ARHGAP20, ARHGAP23, ARHGAP26, ARHGAP29, ARHGAP4, ARHGAP6, ARHGEF17, ARHGEF26, ARHGEF28, ARHGEF33, ARHGEF40, ARID5B, ARK2C, ARMCX5, ARNT2, ARPC3, ARSD, ARSJ, ASB1, ASB7, ASB8, ASL, ASNS, ASRGL1, ATF6B, ATF7IP, ATG16L2, ATL2, ATP10A, ATP10B, ATP10D, ATP11C, ATP1B2, ATP2A3, ATP5F1D, ATP5MC2, ATP8B2, ATPAF1, ATXN7L1, ATXN7L3B, AVIL, AZIN2, B3GAT1, B3GNT5, B4GALNT1, B4GALT1, BAALC, BABAM1, BACE2, BACH2, BAG1, BAG2, BAK1, BASP1, BBS4, BBS7, BCDIN3D, BCL2, BCL6, BDH2, BEGAIN, BEX1, BMP1, BMP8B, BMS1, BNC2, BOLA1, BRI3BP, BRINP2, BRINP3, BRIP1, BRPF3, BSDC1, BST1, BTBD18, BTBD3, BTN3A3, BTNL9, BUB3, BZW2, C1QTNF2, C1QTNF4, C9orf72, CA11, CA12, CABIN1, CABP1, CABP4, CABYR, CACNA1G, CACNA1I, CACNA2D2, CACNA2D4, CACNB3, CACNG5, CAD, CADM1, CALM3, CALR, CAMKK1, CAMKK2, CAMKV, CAPN12, CAPN3, CAPNS1, CARD19, CARMIL1, CARS2, CASD1, CASP6, CBR4, CBY3, CC2D2B, CCDC122, CCDC125, CCDC14, CCDC141, CCDC159, CCDC178, CCDC181, CCDC192, CCDC34, CCDC38, CCDC39, CCDC47, CCDC60, CCDC73, CCDC85B, CCDC88B, CCND2, CCND3, CCNE2, CCNJL, CD109, CD160, CD226, CD302, CD46, CD55, CD58, CD6, CD72, CD80, CD83, CDC14B, CDC42SE1, CDH17, CDH22, CDH24, CDH4, CDH6, CDK2AP1, CDK5, CDK5RAP3, CDKL1, CDKL2, CDKN1A, CDKN2D, CDS2, CDYL, CELSR3, CEMIP, CENPC, CENPL, CENPP, CEP57, CEP76, CERCAM, CERS4, CFAP126, CFAP251, CFAP36, CFAP43, CFAP52, CFAP69, CFAP70, CFAP74, CGGBP1, CGREF1, CHD1L, CHDH, CHL1, CHMP2A, CHMP5, CHRNA3, CHST11, CHST15, CHSY3, CHURC1, CINP, CISD1, CIT, CLCN2, CLCN4, CLCN6, CLK1, CLK4, CLMP, CLSTN2, CLTCL1, CMYA5, CNN3, CNOT7, CNPPD1, CNRIP1, CNTNAP1, COA3, COA4, COL11A1, COL13A1, COL23A1, COL27A1, COL4A1, COL4A2, COL4A4, COL5A2, COL6A6, COL8A1, COL9A1, COLGALT2, COPB2, COPE, COPS6, COQ10A, COQ4, CORIN, COX11, CPEB2, CPNE4, CPNE6, CPNE9, CPOX, CPQ, CPSF3, CPT1B, CPVL, CR1, CRADD, CREB1, CREB3L2, CREB3L3, CREB5, CREG1, CRH, CRHR1, CRHR2, CRIM1, CRLF3, CRPPA, CRY2, CRYAB, CRYZ, CSDC2, CSRNP3, CSRP2, CST3, CSTB, CTBP1, CTBP2, CTDSPL, CTNNA1, CTNNA3, CTNNAL1, CTNND1, CTSA, CTSH, CTXN2, CWC15, CWF19L1, CWH43, CXXC4, CXXC5, CYB561, CYBRD1, CYFIP1, CYP2C18, CYP3A43, CYRIA, DAAM2, DACH1, DAPK1, DARS2, DBF4, DBF4B, DBT, DCHS1, DCXR, DDX18, DDX39A, DDX3Y, DDX4, DDX41, DDX60L, DEF6, DENND2B, DEPDC1B, DEUP1, DFFB, DGKB, DGKG, DHRS13, DHX58, DIMT1, DIRAS2, DIS3, DMKN, DMRTA1, DMRTC1B, DNAAF5, DNAH11, DNAH6, DNAI4, DNAJB1, DNAJB13, DNAL1, DNHD1, DOCK5, DOK7, DOT1L, DPCD, DPH2, DPH5, DPH6, DPH7, DPP6, DPP9, DPYSL4, DRC11, DRC2, DSC3, DSEL, DTWD2, DTX1, DUSP11, DUSP4, DYNC2I2, DYNC2LI1, DYNLL2, DYNLRB1, DYNLT2, DYTN, E2F5, EBF1, ECD, ECHDC2, ECHS1, ECM1, ECT2, ECT2L, EDDM13, EDEM2, EDIL3, EFCAB5, EFCAB6, EFEMP2, EFR3B, EGFLAM, EGFR, EGLN3, EHD3, EID1, EIF1AX, EIF1AY, EIF2AK2, ELFN2, ELL, ELL2, ELMO1, ELMOD2, ELOA, ELOVL6, EMB, EMC10, EML6, ENGASE, ENHO, ENO1, ENY2, EPB41L2, EPHA10, EPHA8, EPHB6, EPM2A, EPM2AIP1, EPN3, EPS15, ERAL1, ERICH3, ERICH6, ESD, ESF1, ESRRB, ESYT1, ESYT3, ETAA1, ETFRF1, ETV1, ETV5, ETV6, EVC, EXD3, EXOC5, EXOG, EXT1, EYA4, F10, F8, FADS1, FAM13C, FAM149A, FAM174B, FAM180A, FAM181B, FAM20A, FAM20C, FAM219B, FAM3C, FAM53C, FAM76B, FAM78B, FAM81A, FAM89B, FAM8A1, FANCL, FANK1, FAR1, FARP1, FASN, FASTKD4, FAT1, FAT2, FBLN7, FBN1, FBXL13, FBXW10B, FER1L5, FER1L6, FERMT2, FEZ2, FGD4, FGF9, FGFR1OP2, FGFR2, FHIP1A, FHL5, FIBCD1, FLACC1, FLII, FLOT2, FLRT2, FMN1, FMNL1, FMNL3, FN3K, FNDC3B, FOXJ2, FOXK1, FOXO1, FOXP2, FPGT, FRAS1, FREM1, FRK, FRMD4B, FRMPD1, FRMPD2, FSD2, FSIP2, FSTL5, FTCDNL1, FTH1, FTL, FUCA2, FUOM, FUT9, FYRD1, FZD6, GAA, GAB1, GAB2, GABARAPL1, GABRA1, GABRA2, GABRA3, GABRA5, GABRB1, GABRD, GABRG3, GALC, GALE, GALNT13, GALNT16, GALNT18, GALNTL6, GARIN2, GASK1A, GATD3, GBP3, GBP7, GCDH, GDF7, GEMIN2, GET1, GFRA1, GFRAL, GGACT, GGCT, GHR, GINS1, GJC3, GLB1L2, GLCE, GLIPR1L1, GLIS3, GLRA2, GLRA3, GLUL, GMFB, GNAI1, GNAT2, GNB1L, GNG3, GOLIM4, GPATCH11, GPC5, GPR137C, GPR149, GPR153, GPR157, GPR161, GPR162, GPR22, GPR63, GPR85, GPS1, GREM1, GRID2, GRIK1, GRIN2D, GRIP2, GRK5, GRM3, GRM4, GRM5, GRM7, GRM8, GSTA4, GSTK1, GSTP1, GTPBP6, GTPBP8, GUCA1B, GUCY2C, HACD4, HACL1, HADHB, HAPLN4, HARS2, HCFC1, HDAC5, HEG1, HELQ, HERC5, HES6, HEXB, HFM1, HGFAC, HHAT, HHIP, HHIPL1, HHLA1, HIKESHI, HINT1, HINT2, HINT3, HIP1R, HMGB1, HMGCS1, HMGN5, HNRNPH1, HOMER2, HPN, HPS3, HPSE2, HRH3, HRK, HSD17B12, HSD17B6, HSF5, HSPA8, HSPB6, HSPH1, HYCC1, HYKK, IARS2, ICA1L, ICMT, IDH1, IFI6, IFNGR2, IFT27, IFT43, IFT80, IFT88, IGDCC4, IGF2BP2, IGFL1, IGFL4, IGHMBP2, IGIP, IGSF8, IHO1, IKBKB, IKBKG, IKZF2, IL12RB2, IL15, IL1R1, IL1RAPL2, IL36R, IL5RA, IL6R, ILDR2, IMMP1L, IMMT, IMPA1, IMPG2, INHA, INPP4A, INPP5J, INTS1, INTS6L, INTS8, INTU, IPCEF1, IPO13, IQCB1, IQSEC2, IRAG1, IRAK1, IRS1, ISCA1, ISG20, ISM1, ISOC1, ITGA10, ITGA2B, ITGA6, ITGA8, ITGB3BP, ITGB4, ITGB5, IZUMO1, JAML, JDP2, JOSD1, KALRN, KANK1, KANK2, KBTBD11, KCNA2, KCNB2, KCNC3, KCNC4, KCND3, KCNG2, KCNH7, KCNJ16, KCNJ6, KCNK10, KCNK12, KCNK13, KCNMB2, KCNQ2, KCNQ4, KCNT1, KCTD16, KCTD17, KCTD18, KDM5D, KDM6A, KHDRBS2, KIAA0319, KIAA1328, KIF19, KIF6, KIF7, KIN, KIRREL3, KLF8, KLHDC2, KLHDC8B, KLHL25, KLHL28, KLHL29, KLHL3, KLHL32, KLHL35, KLKB1, KRABD3, KRCC1, KREMEN1, L1CAM, L3MBTL3, LACC1, LAMA5, LAMB1, LAMB2, LAMC1, LAMC2, LAPTM4B, LATS2, LCA5L, LCP1, LDB2, LEF1, LETM1, LGI2, LGR5, LHB, LHFPL6, LIMS1, LINGO1, LIPE, LMNA, LMO1, LONRF3, LOXL3, LPA, LPAR1, LPCAT3, LPIN2, LRFN2, LRFN4, LRIF1, LRIG1, LRP2BP, LRP4, LRRC1, LRRC39, LRRC3B, LRRC43, LRRC4C, LRRC63, LRRC69, LRRC7, LRRC8B, LRRC9, LRRIQ3, LRRK1, LRRTM2, LRRTM4, LSM6, LTBP1, LTBP2, LTO1, LTV1, LYAR, LYPD8, LYPLAL1, LYSMD3, LYSMD4, LYVE1, MAB21L3, MAD1L1, MALT1, MAMDC2, MAML2, MAML3, MAMLD1, MAN2A2, MAOB, MAP1LC3A, MAP3K14, MAP3K6, MAP3K8, MAP4K1, MAP4K4, MAPK11, MAPK13, MAPK4, MAPK8IP2, MAT2A, MATCAP2, MATN2, MBIP, MBLAC2, MCEE, MCM8, MCMDC2, MCOLN1, MCUB, MDFIC, MDH1B, MED4, MED8, MEGF11, MEIS3, MEST, METTL14, METTL21A, MFAP3, MFAP3L, MFSD1, MFSD6, MGAT1, MGAT3, MGAT4C, MGAT5B, MGLL, MICAL1, MICU2, MID1, MIEF1, MIEN1, MIF, MIIP, MIMS1, MKRN3, MKX, MLH3, MLLT11, MLPH, MLXIP, MMACHC, MMD2, MMP16, MMP17, MMP28, MOAP1, MOB1B, MOCS2, MOK, MON1A, MORN4, MOV10, MPI, MPPED1, MRC2, MRFAP1L1, MRPL11, MRPL3, MRPL41, MRPS11, MRPS15, MRPS18B, MRPS21, MRPS35, MRRF, MST1, MST1R, MT-CO1, MTERF1, MTERF4, MTFMT, MTG1, MTHFD2L, MTIF3, MUC4, MXD1, MXI1, MXRA7, MXRA8, MYCBP, MYH7B, MYO10, MYO15A, MYO16, MYO1B, MYO1D, MYO5B, MYO7A, MYOM1, MYOM2, MYRFL, MYT1, MYT1L, N4BP2L1, NAALADL2, NAB1, NABP1, NACAD, NAGA, NAP1L2, NAP1L5, NAT16, NAXD, NBDY, NBPF1, NCAM2, NCAN, NCLN, NCOA4, NDC80, NDOR1, NDUFA11, NDUFA2, NDUFAF1, NDUFAF7, NDUFS2, NEB, NECAB1, NECTIN3, NEK11, NELL1, NELL2, NEMP2, NETO1, NEU1, NEXMIF, NFS1, NFYA, NHS, NLGN4Y, NME2, NME5, NME6, NME9, NMNAT1, NMNAT3, NMRK1, NNAT, NOC2L, NOC4L, NOS1AP, NOS3, NOTCH2, NPHP3, NPL, NPTX1, NPTX2, NPTXR, NR1D1, NREP, NRG4, NRXN3, NSMAF, NSUN6, NSUN7, NT5C3A, NUDT22, NUDT8, NUDT9, NUGGC, NUP210L, NXF1, NXN, OAF, OAT, OAZ1, OBSCN, ODAD3, OGFRL1, ONECUT2, OPN3, OR10Q1, ORC5, OSBP2, OSBPL3, OSGEP, OTUD3, OVCA2, OVCH1, OVOL1, OXA1L, OXSM, P2RX5, P3H1, P3H2, P3H3, P4HA3, PACC1, PACRGL, PACSIN3, PAFAH1B2, PAIP1, PAIP2B, PAMR1, PANK3, PAPSS2, PAQR8, PAQR9, PARD6G, PATL2, PAX3, PBX3, PCBP3, PCED1B, PCOLCE2, PCTP, PDCD4, PDE10A, PDE1C, PDE3B, PDE4B, PDE6C, PDE7B, PDGFA, PDGFD, PDGFRA, PDGFRB, PDGFRL, PDHX, PDK2, PDLIM1, PDP1, PDZRN4, PEBP1, PELI2, PER2, PER3, PEX1, PGBD1, PGK1, PGM2, PGRMC1, PHACTR1, PHKA1, PHLDB2, PHYHD1, PHYHIP, PID1, PIGP, PIGS, PIK3R1, PINX1, PIP4K2C, PIP5K1B, PIR, PITPNM2, PITRM1, PIWIL2, PIWIL4, PJA1, PJVK, PKD2L2, PKNOX2, PKP2, PLA2G12B, PLA2G7, PLAT, PLAUR, PLCD3, PLCE1, PLCG1, PLCH1, PLCH2, PLCL1, PLCXD3, PLD1, PLEKHA7, PLEKHD1, PLEKHG3, PLEKHG4B, PLGRKT, PLK4, PLOD1, PLOD2, PLPPR1, PLPPR4, PLPPR5, PLXDC1, PLXNA1, PLXNB1, PLXNC1, PMEPA1, PMM1, PNLDC1, PNMA1, PNMA2, PNN, PNPLA4, PNPLA6, POC5, PODXL, POFUT2, POGK, POLD4, POLR1B, POLR2E, POLR2H, POLR3G, POLR3H, POMGNT2, POMK, POMT1, PON2, PON3, POP5, POU2AF3, PPA1, PPEF2, PPFIBP1, PPIE, PPIL3, PPIL6, PPOX, PPP1R10, PPP1R14C, PPP1R16A, PPP1R1B, PPP2R3B, PPP2R5B, PPP4R4, PRAG1, PRDX1, PRDX3, PREX1, PREX2, PRICKLE1, PRIM1, PRIMPOL, PRKAR1A, PRKCA, PRKCE, PRKG1, PRKG2, PROC, PROK2, PROX1, PROX2, PRPF38A, PRR16, PRRC2A, PRSS55, PRTFDC1, PRTG, PSEN2, PSMA6, PSMD12, PSMD13, PSMD3, PSMD5, PSME2, PSMG2, PTBP3, PTCHD1, PTCHD4, PTGR3, PTK2B, PTPN13, PTPN18, PTPN20, PTPN5, PTPRC, PTPRE, PTPRF, PTPRG, PTPRM, PTPRR, PTPRZ1, PUF60, PXDN, PYGM, PYROXD1, PYROXD2, QDPR, QKI, R3HCC1, RAB20, RAB21, RAB23, RAB27B, RAB5C, RABL2B, RACGAP1, RAD50, RAD54B, RAI2, RAPGEF1, RAPGEF4, RARRES1, RASA4B, RASD1, RASGEF1A, RASGRF2, RASL10B, RASSF2, RASSF4, RBCK1, RBFOX3, RBM20, RBPMS, RCOR3, RCSD1, RDH13, REC114, RECQL, REELD1, RELN, RFC3, RFLNA, RFTN1, RFXAP, RGS12, RGS16, RGS20, RGS22, RGS3, RGS4, RGS6, RHBDL2, RHBDL3, RHOBTB1, RHOC, RHOJ, RHOU, RIC3, RIMKLB, RIMS3, RIPOR2, RMP64, RNASEH2A, RNASEH2B, RNASEL, RNF11, RNF128, RNF144B, RNF175, RNF24, ROBO2, ROBO3, RPA3, RPGR, RPH3A, RPL12, RPL15, RPL18, RPL18A, RPL23, RPL28, RPL37A, RPL7A, RPLP2, RPP14, RPS10, RPS11, RPS15, RPS27A, RPS28, RPS29, RPS3, RPS4Y1, RPS4Y2, RPS6KA2, RPS6KA4, RPS6KA5, RPS6KB2, RPS6KL1, RPS8, RPUSD3, RRP12, RSKR, RSPH4A, RSPO3, RTCA, RTEL1, RTKN, RTL8C, RTN4IP1, RTN4R, RUFY4, RUNX1T1, RWDD1, RXFP2, RYR1, SAMD5, SAMHD1, SAMTOR, SASH1, SAT2, SBNO2, SCAMP5, SCG2, SCN2B, SCN4B, SCN7A, SCN9A, SCRG1, SCUBE2, SCUBE3, SDK2, SEC24D, SELENOO, SEMA3B, SEMA3C, SEMA3D, SEMA3E, SEMA6A, SEPSECS, SEPTIN10, SEPTIN11, SEPTIN14, SEPTIN8, SERAC1, SERF2, SERGEF, SERINC2, SERPINA6, SERPINI1, SEZ6, SFMBT2, SFXN4, SGK1, SGMS2, SGSH, SGSM1, SGSM3, SH2D3C, SH3BGR, SH3BGRL, SH3BGRL3, SH3BP4, SH3BP5, SH3GL1, SH3GL3, SH3KBP1, SH3RF2, SH3RF3, SHBG, SHC3, SHC4, SHD, SHMT2, SHOC2, SHROOM1, SIN3B, SIPA1L1, SKIC8, SLC12A1, SLC12A7, SLC13A3, SLC13A4, SLC18B1, SLC24A5, SLC25A1, SLC25A11, SLC25A3, SLC25A42, SLC26A5, SLC26A6, SLC26A7, SLC27A5, SLC2A11, SLC2A5, SLC30A6, SLC35D4, SLC35E4, SLC35F1, SLC38A6, SLC3A1, SLC46A3, SLC4A5, SLC5A6, SLC5A8, SLC6A1, SLC6A8, SLC7A11, SLC7A8, SLC8A2, SLC9A1, SLC9A2, SLCO1C1, SLCO3A1, SLF1, SLFN12, SLIT3, SLITRK5, SLITRK6, SLX4IP, SLX9, SMAD3, SMAD6, SMAD9, SMC1B, SMIM12, SMIM17, SMIM2, SMIM20, SMIM30, SMOC2, SMOX, SMPD1, SMPD4, SMYD2, SNCA, SNCAIP, SNCB, SNCG, SNED1, SNRPA1, SNTG2, SNX18, SNX7, SOCS6, SOD1, SORCS1, SORCS2, SORD, SOX13, SPAG1, SPAG4, SPAG5, SPATA13, SPATA22, SPATA6L, SPATC1, SPEF2, SPINK13, SPMIP7, SPOCK1, SPOCK3, SPPL2B, SPRED1, SPRED2, SPRED3, SPRY1, SPTLC3, SRGAP1, SRSF10, SRSF12, SRSF5, SRSF6, SRXN1, SSBP1, SSR1, SSTR3, ST3GAL1, ST6GAL1, ST6GAL2, ST8SIA2, ST8SIA4, ST8SIA6, STAMBPL1, STARD13, STARD4, STAT2, STAT4, STEAP4, STIP1, STK11, STK25, STK3, STKLD1, STMN4, STON2, STOX1, STPG4, STS, STX3, STXBP3, STXBP4, STYK1, STYXL1, SURF2, SUSD6, SV2C, SVEP1, SVOP, SYN3, SYNDIG1, SYPL2, SYS1, SYT13, SYT16, SYT2, SYT9, TACR1, TADA1, TAF11, TAF15, TAF1B, TAF1D, TAFA1, TAFA4, TAFA5, TARS1, TARS3, TATDN1, TBC1D1, TBC1D2, TBCE, TBCEL, TBL1Y, TCAF2, TCIRG1, TCL1B, TCN2, TCP1, TDRD1, TDRD12, TDRP, TEAD1, TECPR1, TEK, TENM1, TESK2, TET1, TEX48, TEX9, TFAP2E, TFB1M, TFEB, TGFBR2, TGFBR3, THAP6, THBS3, THEM4, THOC7, THOP1, THSD4, THSD7A, THSD7B, THYN1, TIMM22, TLE1, TLE3, TLE5, TLL2, TM7SF2, TMC2, TMC6, TMCC3, TMEFF2, TMEM106B, TMEM106C, TMEM108, TMEM126B, TMEM130, TMEM132A, TMEM132B, TMEM132C, TMEM132D, TMEM143, TMEM14C, TMEM151B, TMEM164, TMEM175, TMEM191C, TMEM209, TMEM222, TMEM243, TMEM263, TMEM266, TMEM268, TMEM42, TMEM47, TMEM51, TMEM87A, TMLHE, TMOD1, TMPRSS5, TMPRSS6, TMTC1, TMTC2, TMX4, TNFRSF11B, TNFRSF19, TNFRSF25, TNNI3K, TNPO1, TNRC18, TNS1, TNS3, TONSL, TOX, TOX2, TP53INP1, TPCN1, TPI1, TPM3, TPRG1L, TPTE2, TRAF1, TRAIP, TRAPPC1, TRAPPC12, TRAPPC2, TRHDE, TRIM26, TRIM58, TRIM67, TRIM69, TRIP10, TRMT44, TRPM4, TRPS1, TRPV2, TSEN54, TSFM, TSHZ1, TSPAN14, TSPAN18, TSPYL1, TSPYL5, TTC23L, TTC31, TTC38, TTC6, TTC8, TTC9B, TTLL3, TUBA4A, TUSC3, TXNDC15, TXNDC16, TXNL4A, TXNRD3, UBA7, UBAP1L, UBE2B, UBE2D1, UBE2D2, UBE2QL1, UBLCP1, UBR7, UBXN4, UCN, UFD1, UFM1, UFSP2, UNC119, UNC13A, UNC13C, UQCC5, UQCRC1, URM1, UROS, USP12, USP45, USP9Y, UTP18, UTP23, UTRN, UTY, VAMP1, VASH2, VAV3, VAX2, VEGFD, VGF, VMA12, VPS28, VRK1, VSIG10, VSTM2A, VSTM2L, VSTM5, VWA2, VWA3B, VWA7, VWC2, WASHC5, WBP4, WDR27, WDR3, WDR36, WDR46, WDR62, WDR81, WNT3, WNT5A, XPC, XPO1, XRRA1, YIPF7, YTHDF3, ZBED11, ZBTB16, ZBTB32, ZBTB38, ZBTB46, ZBTB47, ZC3H4, ZDHHC13, ZDHHC15, ZDHHC22, ZFAND2A, ZFP30, ZFPM2, ZFX, ZFY, ZFYVE19, ZFYVE27, ZGRF1, ZIC4, ZKSCAN4, ZKSCAN8, ZMAT3, ZMIZ1, ZMYND12, ZNF146, ZNF165, ZNF211, ZNF224, ZNF233, ZNF239, ZNF248, ZNF274, ZNF284, ZNF32, ZNF334, ZNF337, ZNF33B, ZNF347, ZNF35, ZNF354C, ZNF365, ZNF404, ZNF438, ZNF441, ZNF483, ZNF484, ZNF521, ZNF536, ZNF563, ZNF589, ZNF595, ZNF605, ZNF613, ZNF624, ZNF655, ZNF660, ZNF664, ZNF704, ZNF770, ZNF782, ZNF793, ZNF8, ZNF804A, ZNF862, ZNF883, ZNRF2, ZPBP, ZSCAN23, ZSCAN25, ZSCAN26, ZSCAN30, ZSCAN5A, ZSWIM5, ZYX

Column: elife-64875-supp2.xlsx-human_donor_deg-gene
Genes (1391): AAR2, ABCA12, ABCC4, ABCC8, ABCF3, ABCG8, ABHD12B, ABHD13, ABHD17A, ABHD8, ABI3BP, ACP1, ACTG1, ACTN1, ACTN2, ACTN4, ACTR1A, ACVR2B, ADAMTS5, ADAMTSL3, ADCY10, ADCYAP1, ADGB, ADGRB1, ADGRG6, ADH4, ADM, ADPRHL1, ADRM1, AFAP1, AGAP3, AGAP5, AGAP9, AHNAK2, AJUBA, AKR1C1, AKT1, ALAD, ALDOA, ALG5, ALG8, ALKBH6, ALPP, AMER1, AMPD2, ANAPC11, ANAPC13, ANGPTL2, ANKDD1B, ANKLE2, ANKRD34B, ANKRD9, ANO8, ANTKMT, ANXA10, ANXA2, AP1M1, AP4B1, AP5Z1, APC2, APEX1, APIP, APMAP, AR, ARAP1, ARF1, ARFGAP1, ARHGAP18, ARHGAP31, ARHGAP39, ARHGAP6, ARHGAP9, ARHGDIA, ARHGEF28, ARID3A, ARK2C, ARL1, ARL15, ARL17B, ARPC3, ARPC4, ARPC5L, ARRDC4, ARTN, ASAH1, ASAH2B, ASB1, ASB13, ASB7, ASF1A, ASIP, ASL, ASTE1, ATF6B, ATMIN, ATP2B3, ATP6AP1, ATP6AP2, ATP6V1D, ATP6V1F, ATP6V1G2, AURKA, AXDND1, AXIN2, B9D2, BACH1, BACH2, BAG3, BAHD1, BANF1, BANP, BCAP31, BCAR1, BCAS2, BCL6, BCO1, BDH2, BEGAIN, BEND4, BEST4, BEX3, BEX4, BICDL2, BLVRB, BMP5, BPGM, BRI3, BRICD5, BRINP2, BRK1, BRSK1, BRSK2, BTBD6, BTF3, BUD13, BUD31, BZW1, C1D, C1GALT1, C6, CABP1, CACNG5, CAGE1, CALB2, CALD1, CALHM4, CALM2, CAMK2A, CARD9, CARMIL1, CARS1, CARTPT, CASQ2, CAVIN3, CC2D1A, CCAR2, CCDC107, CCDC12, CCDC13, CCDC158, CCDC169-SOHLH2, CCDC179, CCDC184, CCDC28A, CCDC40, CCDC68, CCDC69, CCDC74A, CCDC85B, CCDC88B, CCNE1, CCNF, CCNJL, CCR10, CCS, CCT2, CCT5, CD151, CD247, CD320, CDC123, CDCA7L, CDH22, CDH6, CDHR2, CDK10, CDK5, CEACAM21, CELA2A, CELA2B, CEMIP, CEMIP2, CEPT1, CES3, CFAP100, CFAP53, CFAP92, CFC1, CFHR4, CHGB, CHMP1A, CHPF, CHRNB2, CHRNB3, CHRNE, CHST10, CIAPIN1, CIB1, CIBAR2, CIP2A, CITED2, CLCN2, CLCN7, CLIC5, CLK4, CLMP, CLTB, CLTCL1, CLUH, CLVS2, CMTM6, CNKSR1, CNKSR3, CNPY2, COL11A1, COL18A1, COL19A1, COL24A1, COL26A1, COL28A1, COL4A1, COL4A2, COL6A1, COL6A6, COMMD6, COPB2, COPE, COPRS, COPS4, COPS9, CORIN, CORO1C, CORO7, COTL1, CPA6, CPD, CPED1, CPO, CPXM2, CPZ, CREB5, CRELD1, CRH, CRHR1, CRHR2, CRIP2, CRISPLD1, CRYBB2, CRYBG3, CSNK1D, CSRNP1, CSRP2, CSTF2, CTSA, CTSD, CUBN, CUEDC2, CXXC1, CYB5R1, CYBRD1, CYLC2, CYP2A7, CYP2C18, CYP2C19, CYP2E1, CYP39A1, CYP3A4, CYP4F11, DAB2, DACH1, DACT2, DAPK1, DAPL1, DBNDD1, DCHS2, DDHD2, DDIT3, DDX25, DENND4B, DGAT1, DGCR6, DGKE, DGKG, DHDDS, DHDH, DHFR2, DIPK1C, DIRAS1, DKK2, DLL1, DMAP1, DMKN, DMWD, DNAAF1, DNAH1, DNAH11, DNAI4, DNAJB7, DNAJB9, DNAJC18, DNAJC21, DNAJC5, DNASE1L2, DNMT3L, DOK3, DPCD, DPM2, DPYSL4, DRAM2, DRAP1, DRC11, DRD2, DRICH1, DRP2, DSCC1, DUSP1, DVL1, DYDC1, DYNLT1, EAPP, ECT2L, EDC4, EDF1, EEF1E1, EEIG1, EFHD2, EFTUD2, EID2, EID2B, EIF1B, EIF2AK1, EIF3F, EIF3G, EIF4A3, ELL, ELOVL2, ELOVL5, ELP6, EMC4, EMC7, ENDOV, ENHO, ENPP2, ENPP5, EPHB1, EPHB6, EPN3, EPPK1, EPS8L2, ERGIC1, ERV3-1, ESRRA, ESRRB, ESYT1, ETAA1, EVC, EXOSC10, EXOSC7, EXTL3, EYA1, EZH2, F10, FABP3, FABP6, FADS6, FAHD2B, FAM117A, FAM131B, FAM149A, FAM153A, FAM156B, FAM162B, FAM204A, FAM20A, FAM222A, FAM229A, FAM3C, FAM47E, FAM81B, FAM8A1, FANK1, FBLL1, FBXL6, FBXO15, FBXO22, FBXO38, FBXO41, FBXO7, FBXO8, FBXW10B, FBXW5, FES, FGFR2, FJX1, FKBP1B, FLACC1, FLRT1, FLYWCH2, FNBP1L, FOS, FOSL2, FOXH1, FOXI2, FOXP2, FRMPD1, FRMPD2, FRRS1L, FRS3, FRZB, FSBP, FSCN1, FSD1, FSTL1, FSTL3, FTCDNL1, FTL, FUCA2, FUT9, FXYD7, FZD8, G6PC1, GABARAP, GABARAPL2, GABPB2, GABRA2, GABRD, GABRE, GABRG3, GADD45A, GADL1, GAL3ST4, GALNT14, GALNTL6, GALT, GART, GBP2, GCA, GCLC, GCM1, GCNA, GDAP1L1, GDF5, GDPD5, GEN1, GET1, GFI1B, GGH, GJB7, GLCE, GLIS1, GLT8D1, GLYATL2, GNA11, GNG13, GNG3, GNL2, GNL3, GOLGA6L22, GOLGA8O, GOLT1A, GPC5, GPC6, GPR12, GPR132, GPR137B, GPR137C, GPR141, GPR143, GPR3, GPR35, GPR61, GPR65, GRAMD2A, GREB1L, GRID2IP, GRIN1, GRK5, GRM4, GSAP, GSDME, GSTP1, GTF2H2, GUCY1A1, GYG1, GYG2, H2AZ1, H3-3B, H4C3, HACD1, HACL1, HAGHL, HAP1, HAPLN4, HAS1, HAX1, HBA1, HBA2, HCN1, HCN4, HCRTR2, HDDC2, HEATR1, HEMK2, HGS, HGSNAT, HIGD1C, HMCES, HMCN2, HMGB1, HMGN3, HMGN5, HMOX2, HPCAL1, HPS5, HPSE2, HRH3, HSBP1L1, HSD17B11, HSPA1A, HSPA1B, HSPA8, HYOU1, IDI2, IER3IP1, IFFO2, IFI27L1, IFIT5, IFNAR2, IFT27, IFT43, IFT81, IGFBP6, IGSF21, IL16, IL20RA, IL2RA, IL36R, ILF2, IMPA2, IMPDH1, IMPG1, IMPG2, INAFM1, INHA, INHBA, INTS11, IPCEF1, IQCB1, IQCF3, ISG20, ISM1, ITGA10, ITGA11, ITGA3, ITGB1BP1, ITIH2, ITM2A, ITPR1, IYD, JAM2, JKAMP, JPH3, JPH4, KANSL2, KATNAL2, KCNB2, KCND3, KCNF1, KCNG2, KCNJ12, KCNJ6, KCNK13, KCNK9, KCNN3, KCNQ1, KCNQ2, KCNQ4, KDM6A, KDM6B, KHK, KHSRP, KIF22, KIF25, KIFBP, KIFC2, KIRREL3, KISS1R, KLC2, KLHDC3, KLHDC4, KLKB1, KMT2D, KNDC1, KRT14, KRT81, KRT86, L3MBTL3, LAMA5, LAMB4, LAMTOR1, LAMTOR3, LAMTOR5, LAPTM4A, LAPTM4B, LASP1, LCNL1, LENG9, LGALS1, LGALS3, LGALS9, LGI2, LGI3, LGSN, LHFPL5, LILRA5, LIMA1, LIN7C, LINS1, LMBR1L, LMNB1, LOC101927345, LOC102724594, LOC105373397, LOC105379473, LOC728743, LPIN3, LRRC37A, LRRC37A2, LRRC4, LRRC59, LRRC66, LRRC69, LRRC75A, LRRC8A, LRRD1, LRTM2, LSM4, LSMEM1, LTBP4, LTV1, LUZP2, LYG1, LYG2, LYL1, LYSMD4, LZTR1, M1AP, MAB21L2, MAB21L3, MACROH2A2, MAFG, MAP1LC3A, MAP1LC3B, MAP2K6, MAPK11, MAPK8IP2, MB21D2, MBD3, MBD4, MBNL3, MBOAT1, MBTPS2, MC1R, MC2R, MCAM, MCC, MCRIP1, MED28, MED7, MED8, MEI4, MEIKIN, MELK, MFSD12, MFSD8, MGAT2, MGAT4B, MGAT4C, MGAT5B, MIB2, MICOS10-NBL1, MID2, MIEN1, MIGA2, MINK1, MMAA, MMEL1, MMP15, MNMIP1, MNT, MOCS2, MOGAT3, MOSPD2, MOV10L1, MRFAP1L1, MS4A4E, MSH4, MTAP, MTBP, MTCL1, MTERF1, MTERF2, MTERF3, MTMR10, MTMR11, MUC20, MUC4, MVD, MX1, MXD3, MYC, MYDGF, MYH14, MYH9, MYL10, MYL12A, MYL12B, MYL6, MYO16, MYO18B, MYO1B, MYO5B, MZT1, N4BP3, NACA, NADK, NAE1, NAGPA, NAT14, NAV2, NCALD, NCOR2, NCS1, NECAB1, NECAB3, NECAP1, NECTIN1, NEDD8, NELL1, NHERF2, NHLRC3, NHP2, NKRF, NLRP2, NME1, NMRK1, NNAT, NOAZFP, NOC3L, NOL6, NOP10, NOX5, NPAS4, NPC2, NPEPL1, NPHP4, NPIPA3, NPIPA7, NPIPA8, NPIPB15, NPIPB3, NPIPB9, NPTX1, NPTX2, NPY1R, NR1D1, NR1D2, NR4A2, NR4A3, NRBF2, NREP, NRXN3, NSD2, NSG2, NSMF, NT5C3B, NTAN1, NTMT1, NUP210L, NUP85, NXPE1, NXPE2, NXPE4, OCM, ODC1, OLAH, OMG, OR11A1, OR2A1, OR2A7, OR2F1, OR2L13, OR3A1, OR51B5, OR52N4, OR8A1, OR8G5, ORC1, OSBPL3, OSBPL7, OSCP1, OSGEP, OSTC, OSTF1, OTUB1, OTUD4, OVCH2, P2RY10, P4HA1, PAAF1, PACSIN1, PAIP1, PAIP2, PALM2AKAP2, PALM3, PANX1, PARM1, PARP2, PARPBP, PARVB, PAX8, PCED1B, PCGF1, PCP4, PCYT2, PDCL3, PDE10A, PDE6C, PDE7B, PDIK1L, PDZD11, PDZD4, PEBP4, PECR, PEDS1-UBE2V1, PELI3, PEMT, PER1, PEX16, PFDN5, PFKM, PFN1, PGK1, PGRMC1, PHEX, PHF1, PHKG2, PHLDA2, PHLDB2, PHYHIP, PIGC, PIGG, PIGY, PIGZ, PIH1D1, PIN1, PIP5KL1, PITPNM1, PKD2L2, PLA2G7, PLBD2, PLCD4, PLCG2, PLCXD2, PLD4, PLEKHD1, PLEKHG6, PLEKHJ1, PLRG1, PLXDC2, PLXNA1, PMM1, PNKP, PNMA3, PNN, PNPLA4, POC5, POLB, POLE, POLQ, POLR1C, POLR1D, POLR1F, POLR2A, POLR2B, POLR2E, POLR2I, POLR2K, POLR3A, POMP, POMT2, POP1, POP7, POR, PPAN, PPCS, PPFIBP2, PPIA, PPIB, PPIL3, PPL, PPP1CA, PPP1R14C, PPP1R15A, PPP1R16A, PPP1R2, PPP1R37, PPP1R3F, PPP1R9B, PPP2R5D, PPP4C, PPT1, PQBP1, PRAG1, PRC1, PRDM8, PREB, PRKAB2, PRKAG1, PRKCH, PRKCZ, PROSER1, PRPF8, PRR14L, PRSS3, PRSS48, PRXL2B, PSEN2, PSMA5, PSMB6, PSMB7, PSMC2, PSMC3, PSMC6, PSMD12, PSMD13, PSMD2, PSMF1, PSMG1, PTCHD1, PTDSS2, PTH1R, PTK7, PTP4A1, PTPN20, PTPRK, PUDP, PUS10, PUS3, PUS7, PYGM, PYROXD2, PZP, QSER1, RAB27B, RABAC1, RABGGTA, RABGGTB, RAMAC, RAN, RANBP17, RANGAP1, RAPGEF1, RASA3, RASEF, RASGRP2, RBM18, RBM19, RBMX, RBP5, RCAN3, RD3, REC114, RECQL5, RER1, RERG, RGL4, RGS16, RGS3, RHBDL1, RHBG, RHOBTB2, RHPN1, RILP, RINT1, RIOK2, RMDN2, RMND5B, RNASEK, RNASET2, RND3, RNF121, RNF181, RNF208, RNF212B, RNF24, RNF31, RNF32, RNF34, RPL13, RPL14, RPL18A, RPL26, RPL3, RPL37, RPL37A, RPL41, RPL7, RPL7A, RPP21, RPRD1B, RPS10, RPS13, RPS19BP1, RPS23, RPS25, RPS28, RPS3A, RPS4X, RPS6, RPS7, RPSA, RRAGA, RREB1, RRN3, RRP36, RSL24D1, RSPH1, RSPO3, RTCB, RTN4RL1, RWDD1, RXRB, SAAL1, SAMD10, SAMD5, SAP18, SAP30L, SAXO2, SBF1, SCAND1, SCART1, SCG5, SCNM1, SCNN1G, SCPEP1, SCRT1, SCRT2, SCX, SDC3, SDCBP2, SDHAF3, SDHAF4, SEC13, SEC31B, SEC61A1, SEC61B, SELP, SEMA3E, SEMA4B, SENP3, SEPHS1, SERPINA10, SERPINB10, SERPINI2, SEZ6, SF3B5, SGCG, SGO1, SH2D3C, SH2D4A, SH3BP5, SHBG, SIAE, SIGLEC16, SIK1, SIRAL2, SIRT2, SIVA1, SKAP1, SKIC2, SKP1, SLAMF6, SLBP, SLC16A6, SLC18B1, SLC1A1, SLC22A14, SLC22A25, SLC22A3, SLC26A3, SLC27A4, SLC2A9, SLC33A2, SLC35B3, SLC35E2B, SLC35F4, SLC37A2, SLC39A14, SLC45A1, SLC4A4, SLC67A1, SLC6A1, SLC6A13, SLC6A16, SLC6A7, SLC7A2, SLC7A6OS, SLC7A8, SLC7A9, SLC9A3, SLC9A8, SLCO1C1, SLIT3, SMAD3, SMARCA1, SMARCE1, SMC2, SMC3, SMIM30, SMIM8, SMOC2, SNCB, SNRNP25, SNRNP40, SNRNP48, SNRNP70, SNRPA1, SNRPD1, SNRPE, SNTG1, SNX31, SOHLH1, SPAG5, SPAG7, SPARCL1, SPC24, SPCS1, SPESP1, SPINT2, SPNS1, SPON1, SPON2, SPRTN, SPTLC3, SQLE, SRP14, SRPX, SRSF7, SRSF9, SS18L2, SSB, SSR2, SSTR3, ST6GAL2, ST8SIA5, ST8SIA6, STAC, STC2, STIMATE-MUSTN1, STIP1, STK11, STK32C, STMN1, STMN4, STOX1, STS, STX10, SUB1, SUGP1, SULT1A2, SULT1A3, SUMO1, SUPT4H1, SUPT6H, SUSD2, SYCE1, SYT3, SYT5, SYT9, TAF1B, TAF1C, TAF7, TAF7L, TAF9, TARBP1, TBC1D3K, TBC1D3L, TBCEL, TBK1, TBPL1, TCEAL8, TDRD10, TEC, TECR, TECRL, TEKT4, TENT4A, TESK1, TEX26, TEX29, TEX35, TFAP4, TFPI, THAP7, THNSL2, THUMPD1, THUMPD2, THYN1, TIAM2, TIPARP, TLCD3B, TLL1, TLL2, TMC8, TMCC2, TMEM101, TMEM109, TMEM120A, TMEM132C, TMEM147, TMEM150B, TMEM160, TMEM167A, TMEM179, TMEM191B, TMEM203, TMEM208, TMEM220, TMEM41A, TMEM59, TMEM60, TMEM62, TMEM87B, TMEM9, TMIGD2, TMPRSS7, TMPRSS9, TMSB4X, TMUB2, TNFRSF12A, TNNT1, TNS3, TOX, TP53INP2, TPPP, TPRG1L, TRABD, TRAPPC3L, TRDMT1, TREM1, TREML2, TRIM22, TRIM31, TRIM6-TRIM34, TRIM69, TRIM7, TRMT44, TRNP1, TRPV2, TSNAXIP1, TSPAN13, TSPAN3, TSPAN9, TSPEAR, TTC12, TTC24, TTC4, TTC5, TTC6, TTC8, TTC9B, TUBA4A, TUBA8, TUBB, TUBB2A, TUBB8, TUBG1, TUBGCP5, TXK, TXN, UBB, UBE2D1, UBE2N, UBE2Q1, UBE2T, UBE2V1, UBE2V2, UBL5, UBN1, UBTF, UCHL5, UCK2, UFC1, ULK3, UNC119, UNC45A, UNC45B, UROD, USP17L13, USP2, USP29, USP35, USP5, UST, VANGL1, VAV2, VBP1, VCF1, VEPH1, VGLL3, VIM, VIPR2, VSNL1, VSTM5, VWC2, WDR12, WDR49, WDR5, WDR54, WDR83OS, WEE2, WFDC1, WIPF3, WNT2B, WNT3, WSCD1, XK, XKR9, XRN2, YBX1, YIPF1, YIPF4, ZBTB49, ZDHHC11, ZDHHC11B, ZDHHC22, ZDHHC23, ZDHHC6, ZER1, ZFAND1, ZFAND2B, ZFHX2, ZFP36L1, ZFP36L2, ZFTRAF1, ZFYVE19, ZGLP1, ZGRF1, ZNF10, ZNF222, ZNF223, ZNF226, ZNF266, ZNF268, ZNF317, ZNF334, ZNF354B, ZNF354C, ZNF367, ZNF385A, ZNF423, ZNF441, ZNF449, ZNF502, ZNF503, ZNF559, ZNF559-ZNF177, ZNF583, ZNF689, ZNF711, ZNF718, ZNF75A, ZNF777, ZNF786, ZNF821, ZNF823, ZNF836, ZNF92, ZSCAN1, ZW10
